Paper: PMC12245513
Source: Rummagene, which extracts columns of genes from supplementary tables. Genes are given as human symbols even where the study used another organism, and not in the table's order.

Column: GR2025-5724454.nxml-Table_4-Gene
Genes (25): ADNP, AFF2, ASH1L, ATRX, CHD2, CHD7, CHD8, CIC, DEAF1, DEPDC5, EHMT1, FOXP1, GRM7, KMT2C, MED13L, MYT1L, NAA15, NRXN3, POGZ, PTEN, SETD2, SETD5, SHANK1, SYNGAP1, ZSWIM6

Column: GR2025-5724454.nxml-Table_5-Gene
Genes (14): ASTN2, ASXL3, CDH15, DLG3, EBF3, FRMPD4, GATAD2B, GRIN2A, NIPBL, PDE4D, PER3, SEMA3E, SHROOM4, STAG1
